Source: Rummagene, which extracts columns of genes from supplementary tables. Genes are given as human symbols even where the study used another organism, and not in the table's order.

Genes (27): EIF3I, IGFBP3, EIF3A, EIF3C, EIF3B, YTHDF1, NKAP, EIF3E, EIF3J, METTL3, YTHDC2, IGFBP2, LRPPRC, YTHDF2, YTHDC1, EIF3H, EIF3D, METTL14, FTO, EIF3G, FMR1, VIRMA, WTAP, ALKBH5, YTHDF3, HNRNPA2B1, IGFBP1
Column: CAS-115-2301-s002.docx-7-Unnamed_1

Paper: PMC11247559
